Source: Rummagene, which extracts columns of genes from supplementary tables. Genes are given as human symbols even where the study used another organism, and not in the table's order.

Genes (1638): CUX1, ZNF354C, NKX2-1, ZNF550, HLF, ZNF469, ZNF625, MYF5, PAX1, HMG20B, ZNF438, ZNF155, ZNF442, FOXK1, ZNF573, POU5F1B, NANOG, ZSCAN29, NR4A3, GLMP, ZNF254, BCL6B, PRDM10, ZIC3, TET2, ZFPM2, ZFP36L2, GLI4, HMGB3, ZNF90, IRF9, TERF1, SALL2, ID3, DMRTB1, NR1I2, MLXIP, ZNF358, NFATC3, LHX6, GATAD2A, NR3C2, ANHX, NFE2L2, ZNF101, ZNF484, ZNF419, ZNF705A, ZFP92, FOXS1, AFF2, ZNF385B, KLF8, ZNF69, CEBPD, FOXI1, NFYB, CSRNP2, THRA, ZMIZ2, NFKB1, ZBTB25, ZNF736, AHCTF1, ONECUT3, RFX4, HOXA2, TSC22D3, HIC2, ZNF672, ZNF592, RFX7, SOX2, HSF2, ZNF3, SRY, CSRNP1, ZNF200, ZFP1, BLZF1, LCORL, OVOL1, ZNF74, IRF8, RAX2, NR1D2, GSC, VENTX, HSFX2, ZNF219, ALX4, USF1, ZNF345, ARID1A, ZNF12, ATF3, YY2, ONECUT1, SMAD6, ZNF697, EGR3, HIVEP3, MEF2D, ZNF154, ZNF32, TRPS1, TLX1, MEF2C, NR2C1, SPIB, GATA2, ZSCAN31, ZNF502, PPARG, PAXBP1, PRDM15, ZNF33A, TCF24, SATB1, EMX1, SHOX, HOXC11, MBD3, CARF, NPAS2, SNAPC4, ZIC2, BHLHA9, ZNF512B, STAT3, ZFY, HMGB2, ZNF20, MIS18BP1, STAT5B, HOXD11, ZNF546, ZGPAT, IRX5, ZNF610, ZGLP1, EGR1, ZNF586, SOX6, MYEF2, NFXL1, ZNF532, ZNF93, ZBED2, XBP1, KLF13, SP3, ZNF391, PAX7, ZNF146, MZF1, CAPN15, MSX2, ALX1, FOXL1, KLF5, FAM170A, FOXN1, ZNF670, ZNF114, ZNF326, ZNF81, NR1H3, RORA, POU3F1, MIER3, GMEB2, ZNF490, TCF25, PBX3, ZNF184, ZNF197, TAL1, FOXD4L3, RBAK, ZBTB44, SOX11, TBX2, ST18, PRDM1, ZNF99, TEAD4, FOXG1, ARID4A, PBX4, TCFL5, RXRA, GLI2, ZFHX2, YBX3, SNAI2, ZNF486, MNX1, POU2F3, ZNF716, ZBTB6, HHEX, TSC22D2, ZNF544, RBCK1, IRF1, POU6F2, FOXB1, MLX, FOXK2, TCF23, ZBTB47, ZNF138, ZBTB7A, LYAR, ZNF283, RHOXF1, ATF1, ZNF366, JUNB, ZNF195, MESP2, RCOR2, HOXB1, ZBTB39, JUND, ZNF44, TWIST2, ZNF71, HMBOX1, IRX4, ZNF79, ZSCAN10, ZFP91, GTF3A, HIC1, HELT, DEAF1, HMGB1, DMRT2, GLIS3, KLF16, GRHL2, RBPJ, ZNF705B, CDX2, ZNF764, ZNF140, ZNF557, ZKSCAN2, HOXB5, SCRT2, FOXI2, FOXN3, HOXC5, ZBED4, TCF7L1, IRF5, SNAI3, ZNF622, ZBTB3, NFRKB, LTF, ZNF708, ZNF334, GRHL1, DMRTA1, ZNF222, SETDB2, ZNF823, WT1, SOX1, NFIC, ETV2, TBX5, NOTO, ZNF534, MIXL1, ZNF583, GBX2, PAX5, HES5, CIZ1, ZNF354A, HOXC6, PKNOX1, PREB, ZNF467, ZNF83, ZKSCAN8, ZNF668, FOXN2, ZNF501, ZNF407, PRDM11, THAP6, ZBTB33, PRDM13, REL, ZFP69B, ZEB2, HMGXB3, ZNF784, ZXDA, GFI1, MYSM1, ETS2, ZNF333, RELA, FOXD4L4, CSDC2, HOXA9, SFPQ, CLOCK, ZNF681, JDP2, ZNF500, BARX1, HESX1, PURG, ZSCAN18, HMGA1, HOXC9, ZNFX1, ZFPM1, MYOD1, SMARCC2, AHR, NR2E3, TFAP2C, RXRB, ZNF875, BHLHE40, THAP7, CEBPG, ZNF384, NKX2-2, ZNF316, ZNF780A, ZNF382, TCF4, MEOX2, TULP1, STAT6, ZNF257, HMX3, ZNF121, ZBTB21, DBX1, MNT, PEG3, NFYC, ZNF143, ARX, TBX4, PAX9, KMT2C, ZNF445, ZNF470, ZNF776, FOXD4, DNAJC2, TBX10, HEY2, ANKRD30A, ZNF595, ZNF335, ZFP64, DBP, ZSCAN9, MXD3, SEBOX, ID4, NEUROD1, ZKSCAN3, ERFL, ZBTB5, ZFX, FOXD4L5, MAF1, PURA, ASCL5, ZNF180, ZNF441, SOX14, ZNF22, ZNF483, ZNF665, ZNF426, ZSCAN5B, ZFTA, PAX2, LHX5, MAZ, ZNF133, GATAD1, ZNF614, AIRE, HOXD1, ARNT2, ZNF45, ZNF491, ZNF578, NR2F1, SIX5, ZNF287, CBFB, KLF7, ZNF211, SMAD4, MEIS3, ZNF585B, RELB, ADNP, GCFC2, ZZZ3, ZNF285, HDX, ELF4, ZBTB2, ZNF517, ZNF746, SREBF1, ZNF608, ZNF202, BHLHE22, FOSB, FOXB2, ZNF639, MYT1L, FOXQ1, HES4, SP8, SOX17, ZNF26, IKZF5, INSM1, ARNT, ZNF318, BATF2, IRF4, ZBTB7B, ZNF626, FOXN4, PHOX2A, SAMD11, FOXE3, WDHD1, PAX4, ZNF865, MTA3, ATF7-NPFF, PRRX1, ZNF835, ZXDB, TFDP3, ZNF70, ZIC1, ZNF814, ZNF548, ZFP57, SMARCE1, ZNF256, ZNF440, IRX6, MTA2, HMGA2, NKX3-1, TFEC, MAEL, LBX1, BARHL2, ZNF816, E2F4, PRDM16, NPAS3, ZNF524, ADNP2, MXI1, ZNF57, ZBTB17, ZNF221, MBD1, HNF1A, HOXA11, THAP9, PLAGL2, ZNF25, FOXA1, ZNF597, ZNF223, TAL2, ZNF367, GATAD2B, ESRRA, POU4F3, HOPX, PBX2, CARHSP1, E2F1, CREB3L3, HOXB13, KLF1, USF2, PURB, MTF1, ID2, ZNF613, MYC, HMG20A, ZBTB42, ZBTB35, NR2F6, ZNF77, ZNF493, STAT1, DMRTC2, PITX3, HMGXB4, NKX6-3, ZNF512, CNBP, IRX1, ZNF343, POU3F3, ZNF431, ZNF630, PBX1, ZNF506, ELK4, HIF3A, HSFY1, ZHX2, ZNF207, LIN28B, OLIG2, UBTFL1, ZNF497, MEIS2, FOXD3, ZNF485, GLI1, NEUROG3, ZBED5, KLF10, TFEB, TBR1, HOXB6, ZNF337, JAZF1, EMX2, YY1, HOXC8, ZNF653, ZNF737, CREB3L4, MAFG, ZNF280B, ZNF675, E2F8, ZNF722, CREB3L2, ZNF10, ZNF676, OVOL3, SOX5, BNC1, AFF3, NFX1, ZNF621, ETV3, MXD4, IKZF3, ZNF577, PROX1, POU1F1, TULP4, EBF4, DBX2, ZNF329, HOXC12, SPIC, TWIST1, ZNF845, ZNF721, ZBTB43, CREB5, PRDM9, MLLT10, ZNF853, ZBTB10, TRERF1, ZNF519, ELF1, PITX2, ZNF250, TERB1, RORB, TFDP1, ZBED1, ZBTB18, GSC2, PROX2, NFKB2, SMAD2, TBX21, E2F6, PIAS1, ZNF658, SSRP1, TFAP2B, NKX6-2, ZNF879, ELF3, LCOR, ETS1, ZNF662, JUN, HINFP, DLX2, ZNF579, ZNF397, E2F5, MYRFL, SIX1, CAMTA1, SPZ1, SPI1, IRF2, TCF12, HIVEP1, ZNF76, ZNF280D, CIC, ZNF730, ZKSCAN7, ZNF98, ZFP3, ZNF319, HOXD13, FOXP1, ZNF624, ZNF892, HOXC10, ZNF660, ZNF778, ZNF174, IRX2, GABPA, EGR4, ZNF664, ZNF594, ALX3, LRRFIP2, TCF3, ZNF652, ZNF723, NKX2-6, ZSCAN1, ZNF555, ESR2, ZNF280A, ZNF558, ZNF747, DMRT1, ZNF860, ZNF66, SMARCC1, PRDM2, HOXA13, EVX1, PROP1, BCL11B, LBX2, BACH1, LOC728743, ZNF727, ZNF277, ZNF479, TSC22D4, ZSCAN5C, ZNF420, CENPA, ZBTB48, HES3, ZBED6, ATF4, ESX1, IRF7, TOX, MYCL, FOXA2, TEAD1, ZFP82, DMRT3, ZNF234, FOXH1, FOXP3, ATOH8, TSHZ1, ZNF385A, ZNF560, HOXB2, ZNF18, SIX3, HOXB4, ZNF513, SP9, ZNF266, HOXA5, ZNF518B, MYF6, PIAS2, ZNF398, ZNF525, BARHL1, ZBTB32, ZNF750, OLIG1, ZFAT, ZNF581, AKNA, ZFP2, MIER1, NEUROD6, ZNF704, ZBTB7C, ZNF136, LHX4, BHLHE41, GMEB1, HEYL, POU6F1, DUXA, ZNF414, TADA2B, MSC, ZNF232, ARID2, POU5F2, DLX1, ZNF468, ZNF780B, BARX2, PMS1, HES7, NKX1-2, HOXD8, GCM1, STAT2, EN1, ZNF530, ZIM3, VEZF1, MAX, ZNF248, ZNF696, ZNF654, MAF, SUB1, HOXA6, ZNF324, ZSCAN25, ZNF418, CSRNP3, ETV7, ZNF236, POU2F2, THAP12, EN2, ZNF566, ARID1B, THYN1, ZNF528, ZNF41, DLX3, TP73, ELF2, ESR1, ZNF16, ZNF510, ARID3B, VSX2, THAP5, CASZ1, DMBX1, ATMIN, POU3F4, FOXP2, ZSCAN5A, FOXI3, PRDM4, ARID3A, ZNF547, ZNF805, PAX3, CPHXL, HSFX3, ZNF540, ZNF605, ZNF274, SMAD7, ZNF253, NR4A1, KIAA1549, HNF4A, HOXB9, CENPT, ZNF91, ZIM2, ZNF446, XPA, NHLH1, TLX2, SALL1, EBF3, ONECUT2, NEUROD4, IKZF4, NR2E1, ZNF836, ZNF224, KLF2, ZNF620, ZNF777, RFX6, ZIC5, ZNF37A, ZNF787, NR0B2, OTX2, BATF3, ZNF831, LHX9, PTF1A, ISL2, NCOR2, NFIB, CEBPA, FOXC1, PLSCR1, ZNF157, DNAJC1, SMARCAL1, ZNF302, ZNF641, EGR2, TGIF2, ZNF516, ZFP90, ASCL3, CREB1, NKX1-1, NFYA, ZNF84, HOXD3, ZNF473, ZFP36L1, ZNF596, ZNF454, MYNN, ZSCAN32, OSR1, NPAS4, ZFHX3, SOX4, MGA, SLC2A4RG, NHLH2, ARGFX, FOXR2, FOXD1, TUB, FEV, ZNF85, CREBZF, TTF1, GTF2I, TOX2, ZNF572, ZNF580, CTCF, THAP10, NKX2-3, IRF6, ZFP28, ZSCAN2, NEUROG2, RFX5, TCF15, ZNF567, IRF3, KLF12, NFE2, ZBTB16, HOXD10, SPDEF, SIM1, FOXA3, ZNF34, ZNF616, ZSCAN4, ZNF135, ZNF570, NR6A1, IKZF1, ZNF317, ATF5, ZNF280C, HMX1, ZNF141, KLF18, RHOXF2B, ZNF782, ZNF711, OSR2, ZFP69, THAP4, ZNF14, NRF1, CEBPE, ZNF765, NFATC1, NKX3-2, PAX6, FOXC2, L3MBTL1, ZNF264, MYBL1, SOX9, HMX2, ZNF205, ZNF503, ATF7, HOXA10, ZNF488, PRDM12, ZNF684, TCF19, ZNF674, ZNF354B, TFDP2, MYCN, ZNF600, IKZF2, ZNF878, ZNF362, FOXD4L6, FOXE1, NSD2, BMAL1, ZNF561, ZXDC, ZNF710, ZBTB34, ZNF791, ZNF273, ZNF770, ZNF564, SMAD5, ZNF785, ZNF713, ZKSCAN5, CDX1, E2F3, GATA5, ZNF771, CRX, STAT5A, CREM, AFF1, ZSCAN16, ZNF2, TBX18, PRRX2, SMAD9, ZNF432, ZNF527, SIM2, TGIF1, TERF2, ZNF775, TULP3, ZNF554, DMRTC1, OVOL2, ZNF749, ZNF263, ZBTB12, ETV6, ZNF23, ZFP30, SALL3, YEATS4, TOX4, GPBP1L1, NME2, ZBTB14, ZNF569, PITX1, NR5A2, EBF1, FOXP4, HOXA1, ZNF768, ELK1, PHOX2B, ZNF799, ZNF24, MYT1, LHX2, ZNF30, PRDM5, SOX30, HOXB3, ZHX1, ZNF619, OTP, NEUROG1, RCOR3, DUX4, CPHXL2, ID1, ZNF341, LMX1A, ZNF436, BATF, HOXD12, PKNOX2, ZNF667, ARID5A, GTF2IRD2, KLF6, OLIG3, ZBTB45, NANOGNB, ZNF226, ZNF724, LEF1, VAX2, ZNF587, ZNF507, RARG, TEAD3, ZNF227, ASCL2, ZNF416, SHOX2, ERG, HNF1B, DMTF1, KLF11, ZEB1, ZNF629, TGIF2LY, FOXO1, ZNF471, ZNF714, THAP11, POU4F1, ZNF526, CSDE1, HOXA4, GSX2, FIGLA, MEIS1, ZNF35, CTCFL, SP7, NKX6-1, CEBPZ, ZNF449, TEAD2, SP100, MEF2A, GTF2IRD2B, WIZ, AHRR, ZNF648, ETV1, PPARA, ZNF80, ZNF852, ZIC4, NR1H2, ISL1, HOXA3, LITAFD, THAP1, ZNF646, ZNF518A, PLEK, ZNF281, ZNF511, TFAP2D, ZNF268, FOXJ3, L3MBTL3, ZNF644, FOSL1, LITAF, FEZF1, ZNF189, RAG1, ZNF415, ZFP42, KHSRP, DRGX, TULP2, CUX2, SATB2, HBP1, ZNF559-ZNF177, HSF1, ZNF691, ZNF565, RUNX3, HLX, SOHLH2, ZNF276, MYOG, ZNF627, MAFA, RLF, GATA3, DPRX, HAND1, MESP1, ZNF487, ZNF324B, ZNF33B, DUXB, SOX12, ZNF701, TBX15, TFAP2A, FOXF2, RUNX1, ZNF575, PRDM6, FOXM1, SP5, ZNF655, LYL1, YBX2, ZNF251, NFATC2, LMX1B, LRRFIP1, ZBTB24, NKX2-5, TFB1M, ZNF623, ZNF813, ESRRB, ZNF678, ZNF480, ZNF582, BHLHA15, ZNF233, ZNF568, EOMES, ZNF618, ZNF763, DLX5, ZNF740, SOX3, ZBTB11, ZNF75A, NR5A1, ZNF19, ZNF556, NR3C1, ZNF425, HOXC4, ZNF677, ZNF142, UBTF, KLF9, SOHLH1, MECP2, VDR, CDC5L, GABPB2, LEUTX, GON4L, NFIA, ZNF705G, ZNF821, POU2F1, TCF7L2, HOXD4, ETV5, NKRF, TFAP2E, ZNF182, KLF15, ZNF615, ZNF571, ERF, ZNF773, ATOH1, FOXR1, CC2D1A, ZNF112, ZNF687, HSFX4, SP1, ZNF536, E2F2, ZNF282, ZNF609, ZFP41, GATA1, POU4F2, ZNF7, SCX, ZNF891, HOXC13, ZNF461, ZSCAN26, NRL, BNC2, ELK3, NCOR1, BCLAF1, ZFP14, BSX, ASCL4, ATOH7, ZNF331, ZSCAN21, ZNF225, AFF4, ZNF212, NR1D1, POU3F2, TEF, SETBP1, HOXB8, ZNF521, ZNF169, MSGN1, ZIK1, ZNF726, ATF2, ZNF165, AR, ZNF304, ZNF789, SP6, NR1I3, ZNF732, GFI1B, CENPS, FERD3L, ZBTB37, RHOXF2, NR2C2, GBX1, HSFX1, PRDM14, SOX18, IRX3, CREBRF, FOXO3, SON, ZNF683, ZFP62, EBF2, FOXL3, HSF5, ZSCAN23, HSF4, RBPJL, TBX1, CPEB1, ZNF347, TBX19, ZNF790, STAT4, GPBP1, ZNF628, TP63, ZBTB22, ATF6, NPAS1, ZNF587B, PIAS3, PPARD, PLAG1, MAFB, TSHZ2, HIF1A, SCRT1, BHLHE23, ZNF841, ZNF709, ARID4B, MLXIPL, ARID5B, REST, SP4, ZNF320, ZSCAN30, FOXJ2, ZNF682, ZNF829, ZKSCAN4, ZNF707, MIDEAS, BMAL2, ZNF766, NCOA1, CREBL2, ZNF423, KLF17, USF3, HAND2, RCOR1, THRB, ZNF429, TMF1, SOX10, FEZF2, ZNF439, TAX1BP1, NFE2L1, GLIS1, TFAM, ZNF177, NR4A2, KLF14, ZNF800, KRABD5, ZNF728, ZNF100, SMARCA1, UBP1, GRHL3, MBD4, LHX3, ZNF679, BCL6, ZNF772, ZNF827, PBRM1, PHB1, CEBPB, MBD2, NFATC4, OTX1, SP140L, RREB1, ZNF433, THAP8, NFIL3, RARB, ZNF607, MXD1, ZNF408, TFCP2L1, FOXD4L1, DMRTC1B, FOXD2, ZNF286A, ZNF417, ZNF718, ZNF599, ZNF124, FOS, ZKSCAN1, TBX3, ZNF215, BBX, ZNF611, RFX3, SP140, ZBTB49, DMRTA2, ZNF844, ZNF706, SOX21, TCF21, ZNF695, ZNF48, ZNF837, ZFP37, ZNF793, LHX1, ZNF543, EHF, NR2F2, SIX2, NFE2L3, ZNF808, ZBTB20, ETV3L, MEOX1, SETDB1, ZNF689, NKX2-8, ZNF260, TBX20, ZNF383, ZNF394, RERE, GTF2IRD1, RFX1, PHTF1, ZNF17, RXRG, ZNF239, HOXA7, TFE3, NKX2-4, ZNF208, GATA6, INSM2, ZNF460, VSX1, SOX8, DACH1, YBX1, ZNF300, SREBF2, ZNF175, ZNF735, ESRRG, TLX3, ZNF160, ZNF680, GLI3, MKX, ZNF107, ZNF846, RUNX2, ZNF606, ZNF181, ZNF880, EPAS1, SIX4, LHX8, SALL4, NFAT5, E2F7, HES6, SOX13, TGIF2LX, ZNF75D, CREB3L1, ZNF492, ZNF296, HOXD9, NR1H4, MYBL2, PLAGL1, KLF3, ZNF28, SIX6, ZNF574, BCL11A, SP110, DLX4, MITF, ISX, MEIOSIN, TOX3, HIVEP2, PARP12, ZSCAN12, ZNF134, ARID3C, PRDM8, E4F1, CCDC169-SOHLH2, HES2, EVX2, ZNF430, ZNF322, SNAI1, MTA1, ZSCAN20, ZNF700, FOXL2, ZBTB41, ZBED3, ZNF669, TFAP4, GSX1, FIZ1, ZBTB46, CDIP1, ZNF551, ZNF311, ZNF850, ZNF230, ZNF576, ZNF410, ZNF292, ZNF729, HES1, HMGB4, ZNF688, ZNF267, ZNF552, ZHX3, REPIN1, POU5F1, NR0B1, CAMTA2, MYRF, TPRX1, ZNF217, SOX15, SRF, TFCP2, CENPX, ZNF43, ZNF761, ZNF350, RORC, VAX1, DACH2, RAX, CCDC88A, TSHZ3, HOXB7, TCF7, ZNF649, SMAD3, ZNF444, ZNF132, MAFK, ZNF792, ZNF92, ZNF559, ZNF705D, ZBTB40, ZBTB8A, ZNF589, ATF6B, TADA2A, ZNF235, ZFHX4, GATA4, GZF1, TBX22, ZSCAN22, MYB, BAZ2B, ZNF213, RFX8, ZMIZ1, ZNF549, ZBTB4, FOXJ1, L3MBTL4, ZBTB1, PIAS4, FOXF1, GCM2, ZNF396, ZNF774, RFX2, PDX1, KLF4, HSFY2, ZNF275, MSX1, ZBTB8B, NEUROD2, ZNF786, ZBTB26, ZNF717, TSC22D1, ELF5, ZNF214, FOXO4, ZNF584, TBXT, THAP2, SMAD1, MECOM, ZNF888, ZNF529, MAFF, JARID2, GLIS2, NANOGP8, NFIX, ZNF514, TP53, LIN28A, BAZ2A, CREB3, ZNF8, ZNF783, PATZ1, ZNF496, NOBOX, CDX4, SOX7, ZNF229, SP2, ZNF541, PAX8, ETV4, ZNF562, DDIT3, ASCL1, PGR, THAP3, FLI1, ZNF585A, HEY1, FOSL2, BACH2, ZNF462, ZNF148, ZNF443, ZNF395, TBX6, ZNF671, ZNF404, ZNF284, RARA, FOXO6, HNF4G, ZNF563, UNCX, RFXANK, DLX6, ZNF699, GABPB1, AEBP2, ZNF692, ZBTB38
Column: develop-151-202778-TableS3.xlsx-TFs_from_HumanTFDB-Ensembl

Paper: PMC11556314 (part 2 of 2)
